Paper: PMC8185352
Source: Rummagene, which extracts columns of genes from supplementary tables. Genes are given as human symbols even where the study used another organism, and not in the table's order.

Column: fmolb-08-679584.nxml--SRP_component
Caption: that controlling the expression levels of SRP components is key to normal cellular function (**Table 2**)  Diseases and biomarkers associated with SRP subunits7SL RNASRP9RFS in multiple sclerosisSRP14SRP19SRP54SRP68SRP72thyroid oncogenedrug-induced hepatotoxicity
Genes (6): SRP14, SRP19, SRP54, SRP68, SRP72, SRP9
